Paper: PMC9944903 (part 1 of 2)
Gene lists read by software from the paper's tables and supplementary files (Rummagene). Names were converted to human gene symbols, whatever the organism studied; row order is not kept.

Column: 41467_2023_36284_MOESM4_ESM.xlsx-DATA_FILE_1-Unnamed_1
Caption: NMR ovarian development, we performed RNA sequencing (RNAseq) on ovarian samples collected at E56, P**1**  SUPLEMENTARY DATA 1-16
Genes (284): A4GALT, ABCA6, ABCA9, ABCC4, ABI3BP, ACADS, ACSL4, ACVRL1, ADAM33, ADAMTS5, ADGRB3, ADGRD1, ADGRG4, ADIPOQ, AFF2, AGXT, AIFM1, AK1, AKAP4, AKR1A1, ALAD, ALAS2, ALDH3B2, ALDH7A1, ALOX12, ALPK1, ANK2, ANKRD2, APBB1IP, APCDD1, AQP5, ARC, ARG1, ARHGEF26, ARHGEF6, ARL6IP1, ART5, ASB2, ASTN2, AVIL, BCO2, BMP5, BTC, BTG2, C1QTNF2, C3, CCDC158, CCDC9B, CCKAR, CCNB2, CDC20B, CDH4, CEACAM20, CERS3, CHI3L1, CHST15, CNKSR1, COL11A2, COL14A1, COL28A1, COL5A2, CORO6, CPXM2, CRABP2, CRIPTO, CRTAC1, CTCFL, CXXC4, CYB5A, CYP11A1, CYP17A1, CYP19A1, CYP51A1, DBNDD2, DCDC2, DCST2, DKK1, DLX6, DMRTC2, DNAH17, DNAJC6, DPEP3, DPF3, DPT, DRC11, DUOX1, DUOX2, DUSP16, EEF1B2, ELAPOR1, ELF5, ENPP2, ENTHD1, EPS8L2, FABP3, FABP6, FADS6, FAM131C, FBXO47, FCGBP, FHIP1A, FHL1, FKBP6, FN1, FOSB, FOXJ1, FOXR1, FRMPD4, FZD10, GAB3, GAL3ST1, GCM1, GDPD3, GEMIN4, GGT7, GRM1, GSTP1, HAND2, HEPHL1, HID1, HOXA11, HOXB5, HRH3, HSD17B3, HSD17B7, HTRA3, ID4, IGFBP5, IGSF1, IL1A, IL20RB, INCA1, INHBA, IPO13, IRGC, ITGB4, JPH2, KASH5, KBTBD12, KCNA1, KCNJ5, KIAA1549L, KIF21A, KIF5C, KLK10, KLK11, KLK13, LDLRAD1, LEPR, LGMN, LGR6, LMNTD1, LRRC36, LRRC38, LRRK1, LUM, MAB21L4, MAJIN, MAPK15, MAPRE3, MCOLN3, MEIOB, MEIOSIN, MGP, MMRN1, MOXD1, MSLN, MSTN, MSX1, MUSK, MYH7B, MYLK2, MYO18B, MYO3B, MYO5B, MYOF, NANS, NCKAP1L, NFATC2, NGEF, NOS1, NR1H3, NUPR1, NUSAP1, OCLN, OPN3, OSTN, OTOF, PADI1, PAMR1, PAPPA2, PCCB, PCDH9, PCK1, PDCL2, PDGFA, PDGFC, PGK1, PHF7, PIM2, PKHD1, PKHD1L1, PLIN1, PNPLA1, POPDC1, PPTC7, PTK2B, PTPRU, RAD21L1, RAPGEF4, RARG, RASD2, RASGEF1C, RASSF10, REN, RFTN1, RFX4, RHBG, RHCG, RIPK2, RNF144B, RNF39, RPL22L1, RUNX3, RYR1, SACK1F, SACK1H, SCN4A, SCNN1G, SCUBE1, SDC4, SENP2, SERPINA5, SGMS2, SH2D5, SH3TC2, SLC27A6, SLC28A3, SLC35G1, SLC39A4, SLC41A2, SMPX, SNX5, SPO11, SRD5A2, STAR, STARD10, STOX2, SYBU, SYCP3, TBC1D30, TBX1, TC2N, TCP11L2, TDRD6, TENT5D, TESMIN, TEX12, TEX15, TEX264, TFAP2A, TGFBR1, TJP3, TMEM107, TMEM215, TMEM37, TNFRSF19, TNNC1, TNNI3, TRIM54, TRPM2, TSPAN8, TTC22, TXLNB, USP31, VWF, WDR3, WIF1, WNT11, WSCD2, XK, YBX2, ZC3HAV1, ZNF541

Column: 41467_2023_36284_MOESM4_ESM.xlsx-DATA_FILE_2-Unnamed_1; 41467_2023_36284_MOESM9_ESM.xlsx-SOURCE_DATA_SEQUENCING-Unnamed_7
Caption: NMR ovarian development, we performed RNA sequencing (RNAseq) on ovarian samples collected at E56, P**1**  SUPLEMENTARY DATA 1-16
Genes (35): ABCC6, ADAD2, ADAMTS18, ANKRD63, ATXN1, CDH17, CHADL, CHRM1, COXFA4L3, DHX58, ERN2, ESRRG, ESYT1, FEZF2, GBX2, GDF9, HELT, HIF3A, LCT, LHX8, LRRC43, NEUROD2, NKX1-1, NR2E3, PADI6, PAPLN, PHACTR3, PLEKHG5, SERPINA5, SKOR1, SLC38A8, SVOP, SVOPL, TLX1, UPB1

Column: 41467_2023_36284_MOESM4_ESM.xlsx-DATA_FILE_3-Unnamed_1; 41467_2023_36284_MOESM9_ESM.xlsx-SOURCE_DATA_SEQUENCING-Unnamed_13
Caption: NMR ovarian development, we performed RNA sequencing (RNAseq) on ovarian samples collected at E56, P**1**  SUPLEMENTARY DATA 1-16
Genes (2238): A1BG, AASDH, ABCA13, ABCA5, ABCA6, ABCA9, ABCC2, ABCC9, ABCG5, ABHD18, ABL2, ABLIM1, ABLIM3, ABRAXAS1, ACACA, ACADS, ACER2, ACER3, ACOT12, ACP5, ACSBG1, ACSS2, ACTN4, ACTRT3, ADAD1, ADAM12, ADAM19, ADAM2, ADAM22, ADAM23, ADAM33, ADAMTS10, ADAMTS12, ADAMTS13, ADAMTS15, ADAMTS2, ADAMTS6, ADAMTSL1, ADCY7, ADGRG2, ADGRL4, ADRA2A, ADRB1, AEBP1, AFF1, AFG2A, AGAP1, AGBL1, AGBL4, AGFG2, AGK, AGTR1, AGTRAP, AIG1, AK1, AK7, AKAP11, AKAP3, AKAP6, AKTIP, ALDH1A3, ALDH1L2, ALDH6A1, ALPK1, ALX3, ALYREF, AMZ2, ANAPC1, ANAPC2, ANGEL1, ANKFY1, ANKRD13C, ANKRD2, ANKRD31, ANKRD34B, ANKRD42, ANKRD44, ANKS4B, ANO1, ANO2, ANO4, ANO6, ANOS1, ANPEP, ANTXR1, ANXA1, ANXA2, ANXA6, AOC3, AP1M2, AP4B1, AP4E1, APELA, APH1B, APOB, APOLD1, APPL2, AQP4, ARFGEF1, ARFGEF2, ARFIP1, ARG2, ARHGAP18, ARHGAP20, ARHGAP21, ARHGAP26, ARHGAP28, ARHGAP33, ARHGAP6, ARHGAP9, ARHGDIB, ARHGEF10L, ARHGEF11, ARHGEF3, ARHGEF33, ARHGEF40, ARHGEF6, ARID3B, ARID5B, ARPC1B, ARPC3, ARPC4, ARSB, ARSK, ART4, ASAP3, ASB2, ASB8, ASCL1, ASPM, ATAD2B, ATAD5, ATG12, ATG2B, ATL1, ATOX1, ATP10A, ATP10B, ATP11C, ATP1B1, ATP1B2, ATP2B4, ATP2C2, ATP6V1G3, ATP7B, ATP8A1, ATRN, ATXN1, AUNIP, AURKA, AURKC, AVPI1, AXL, B3GALT9, B3GAT1, B3GAT2, B3GNT3, B4GALT6, BAIAP2, BAIAP2L1, BAIAP3, BATF3, BAZ1A, BAZ1B, BCAM, BCAN, BCL11B, BCL7A, BCO2, BDH1, BDH2, BEND3, BEND4, BEND6, BEST2, BHLHE40, BICDL1, BIRC5, BLM, BLTP2, BMP15, BMP6, BMPER, BMS1, BNC1, BOLA1, BOLL, BORCS5, BRCA1, BRD10, BRD8, BRDT, BRIP1, BRMS1, BSN, BTBD18, BTBD8, BTBD9, BTG2, BUB1, BUD23, BZW2, C14orf39, C15orf61, C19orf53, C19orf67, C1QA, C1QB, C1QTNF12, C1QTNF2, C1R, C1S, C2CD4C, C2CD5, C3, C3orf70, C8orf88, CABLES1, CACNA1E, CACNA1H, CACNA1I, CACNA2D2, CACNB2, CADPS, CADPS2, CALCOCO2, CALD1, CALY, CAMK1, CAMK1D, CAMKV, CAP2, CAPG, CAPN1, CAPN13, CAPN2, CAPN5, CAPN6, CAPS, CAPSL, CARD11, CARMIL1, CARMIL3, CASC3, CASD1, CASP12, CAST, CASTOR1, CATSPER3, CAVIN1, CAVIN2, CAVIN3, CBLC, CBLL1, CBR4, CCBE1, CCDC117, CCDC122, CCDC14, CCDC146, CCDC15, CCDC157, CCDC158, CCDC169, CCDC17, CCDC172, CCDC18, CCDC181, CCDC186, CCDC22, CCDC33, CCDC43, CCDC62, CCDC66, CCDC73, CCDC87, CCDC88A, CCDC97, CCL21, CCL24, CCNB2, CCNB3, CCNE1, CCNE2, CCNO, CCP110, CCSER2, CCT5, CCT6B, CD109, CD164L2, CD207, CD22, CD34, CD36, CD44, CD6, CD74, CD81, CD9, CD93, CDC20B, CDC25B, CDC34, CDC42EP3, CDC5L, CDC7, CDCP1, CDH1, CDH17, CDH19, CDH5, CDHR4, CDK12, CDK2AP1, CDK6, CDK7, CDKL2, CDKN2D, CEACAM16, CEACAM20, CECR2, CEL, CELA1, CELSR3, CEMIP2, CENPE, CENPK, CENPL, CENPN, CENPS, CENPW, CEP152, CEP290, CEP350, CEP43, CEP85, CEPT1, CERS3, CETN1, CFAP20, CFAP20DC, CFAP70, CFD, CFL2, CGNL1, CHADL, CHAF1A, CHD1L, CHEK1, CHRM1, CHRNA10, CHUK, CIAO2A, CIB2, CIDEA, CIROZ, CISD3, CIT, CKAP5, CKB, CKLF, CKS2, CLASRP, CLBA1, CLCC1, CLCN2, CLCN4, CLEC16A, CLEC4G, CLGN, CLIP1, CLMP, CLPB, CLSPN, CLSTN2, CLSTN3, CLUL1, CLYBL, CMA1, CMAS, CMC4, CMYA5, CNIH4, CNKSR1, CNKSR2, CNN1, CNN2, CNNM1, CNNM2, CNOT1, CNOT9, CNPY4, CNTD1, CNTF, CNTLN, CNTROB, COBLL1, COL11A2, COL12A1, COL17A1, COL18A1, COL1A2, COL21A1, COL25A1, COL28A1, COL2A1, COL3A1, COL4A4, COL4A5, COL5A1, COL6A1, COL6A3, COLEC12, COPS3, CORIN, CORO1B, CORO6, COX14, COX4I2, COX7A2L, COXFA4L3, CPA3, CPED1, CPLANE1, CPLX2, CPNE9, CPSF2, CPTP, CPZ, CRABP2, CRACDL, CRB1, CRIP1, CRIP2, CRYBG1, CRYM, CSDC2, CSF1R, CSMD3, CSPG4, CSPG5, CSPP1, CSRP1, CSTF3, CTC1, CTCFL, CTNNA3, CTSC, CTTNBP2, CUEDC1, CUL5, CUL9, CUTC, CXCL10, CXCL11, CYB5A, CYBRD1, CYLD, CYP11A1, CYP1B1, CYP26A1, CYP27A1, CYP39A1, CYP4B1, CYP51A1, CYRIB, CZIB, DAAM2, DAPL1, DAZAP2, DAZL, DBF4, DBX2, DCAF1, DCC, DCK, DCLK2, DCLK3, DCN, DCST2, DCXR, DDA1, DDHD2, DDIAS, DDR2, DDX20, DDX25, DDX4, DDX43, DENND11, DEPDC1, DEPTOR, DERA, DES, DESI2, DGKE, DHCR24, DHX30, DIAPH1, DICER1, DIS3L, DISP1, DKC1, DKK2, DLGAP3, DLK1, DLK2, DMC1, DMD, DMGDH, DMPK, DMRT1, DMRT3, DMRTC2, DMXL1, DMXL2, DNAAF11, DNAH11, DNAH17, DNAH8, DNAH9, DNAI7, DNAJB12, DNAJB4, DNAJC10, DNAJC4, DNAJC5B, DNAL1, DNASE2, DND1, DNER, DNM2, DOC2B, DOCK10, DOCK5, DOCK8, DOP1B, DPEP3, DPH6, DPM2, DPP6, DPT, DPY19L2, DPYSL4, DPYSL5, DQX1, DRC10, DRG2, DSC2, DSE, DTWD2, DTX4, DUOX1, DUOX2, DUOXA1, DUSP7, DYDC1, DYNC2LI1, DYNLL1, DYNLT2, DYSF, DZIP3, E2F1, EAF1, EAF2, EBF1, ECEL1, ECH1, ECI2, ECRG4, ECT2, EDN2, EDNRA, EEF1A1, EEF1A2, EEF1D, EEFSEC, EFEMP1, EFEMP2, EFHB, EFNB2, EFNB3, EFR3B, EGFLAM, EGFR, EGR4, EHD2, EHD3, EHD4, EHHADH, EIF2B3, EIF2S1, EIF3G, EIF4G3, ELAPOR1, ELAVL2, ELAVL3, ELF3, ELMO3, ELMOD2, ELOVL2, ELOVL7, ELP2, EMC3, EMC6, EMILIN1, EML1, EML2, EML5, EML6, EMSY, ENC1, ENDOD1, ENO3, ENPEP, ENPP2, ENPP3, ENPP5, ENPP7, ENTPD5, EP400, EPAS1, EPB41L4A, EPHA7, EPHA8, EPHB1, EPHX1, EPS8L1, ERAP1, ERBB2, ERC2, ERCC6, ERGIC3, ERH, ERI1, ERMARD, ERO1B, ESCO2, ESF1, ESRRB, ESRRG, ESYT1, ETFDH, ETNPPL, ETS1, ETS2, ETV1, EVA1C, EVI5L, EVPL, EXO5, EXOC5, EXOC6, EXOSC10, EYA1, F11R, F13A1, F13B, FABP3, FABP4, FADS2, FAM114A1, FAM124B, FAM131B, FAM135A, FAM13A, FAM174B, FAM177A1, FAM184A, FAM222B, FAM234B, FAM3C, FAM3D, FAM50A, FAM50B, FAM53A, FAM53C, FANCD2, FANCL, FASTKD1, FAT2, FAU, FAXDC2, FBN1, FBXL5, FBXO15, FBXO17, FBXO3, FBXO32, FBXO41, FBXO43, FBXO47, FBXO6, FBXW4, FCGRT, FCHO2, FDFT1, FER1L5, FER1L6, FERMT1, FEZF2, FFAR2, FGF1, FGFR2, FGGY, FGL2, FHDC1, FHL2, FIGNL1, FKBP5, FKTN, FLI1, FLII, FLNB, FLRT1, FLT3, FMNL2, FMNL3, FMR1, FN3K, FNDC3B, FNDC5, FOXE1, FOXH1, FOXK2, FOXN2, FOXP4, FOXRED2, FRAS1, FRMPD3, FRZB, FSD1L, FSD2, FST, FUCA1, FXN, FXR2, FZD3, FZD4, FZD5, FZD6, G3BP2, GAB1, GAB3, GABARAP, GABARAPL2, GABBR2, GABRP, GAD1, GALNT6, GAN, GAPVD1, GAREM2, GARIN3, GARNL3, GART, GAS1, GAS6, GAS7, GATA3, GBP6, GBX2, GCM2, GCNT2, GCNT3, GDF9, GDI1, GDPD1, GEM, GFPT2, GFY, GGNBP2, GINS1, GIPC1, GIPC2, GJB1, GJB6, GJC1, GLA, GLE1, GLI1, GLIPR1, GLIPR2, GLP1R, GLRX, GLS2, GLT8D2, GLYATL3, GLYCTK, GMCL1, GMEB2, GMNN, GNA11, GNA14, GNAL, GNG11, GNG12, GNMT, GOLGA3, GPAT2, GPC1, GPC6, GPKOW, GPLD1, GPM6A, GPM6B, GPR137, GPR137B, GPR137C, GPR155, GPR179, GPR39, GPRIN1, GPX2, GRAMD1A, GRAMD2B, GRAMD4, GRB7, GREB1L, GRIK1, GRIK5, GRIN2A, GRIN2B, GRIN2C, GRM1, GRM5, GRP, GRPEL2, GSDMD, GSDME, GTF3C2, GTPBP4, GUCY1A1, GUCY1B1, GUCY2D, H2AC1, H2BC1, H3-4, HADHB, HAT1, HAUS6, HCFC1, HCN2, HCN3, HCN4, HDGFL2, HDGFL3, HEATR1, HECTD1, HECTD2, HEG1, HELT, HERC5, HES5, HEY2, HHAT, HHIP, HHIPL1, HHLA2, HIBCH, HIVEP2, HLA-DPA1, HLA-DPB1, HLA-DRA, HLF, HMG20A, HMG20B, HMMR, HOATZ, HOMER2, HOOK1, HORMAD1, HORMAD2, HOXA1, HOXA13, HOXA6, HOXD13, HPCAL4, HPSE, HPX, HR, HRH3, HS3ST1, HS6ST1, HSD11B2, HSDL2, HSF2BP, HSF5, HSPA12A, HSPA14, HSPA4, HSPA4L, HSPB8, HSPH1, HTATSF1, HTR3B, HTR7, HTRA1, HUWE1, HYLS1, HYOU1, ID4, IER3, IFI30, IFITM10, IFT122, IFT88, IGDCC3, IGDCC4, IGF1, IGF2BP1, IGF2BP3, IGFBP3, IGFBP4, IGFBP5, IGFBP7, IGLON5, IHO1, IKBKE, IKZF3, IL10RA, IL11, IL11RA, IL13RA1, IL17RB, IL33, IL4I1, ILDR2, INA, INCA1, ING2, INHBA, INO80, INPP4A, INPP5B, INSM1, INSR, INTS2, IPO13, IPO8, IQCB1, IRF4, IRF6, IRGC, IRS2, IRS4, ITFG2, ITGA11, ITGA7, ITGAM, ITGB2, ITIH5, ITM2C, ITPR1, ITSN2, JADE3, JAG1, JAK2, JAM2, JHY, JMJD6, JPH1, JPH2, JSRP1, KANK1, KANK4, KASH5, KATNAL1, KATNB1, KBTBD12, KCNA3, KCNA6, KCNC1, KCND3, KCNH3, KCNIP2, KCNJ8, KCNK7, KCNMA1, KCNQ1, KCNS1, KCNS3, KCTD19, KDM2A, KDM3A, KDM5B, KDM5C, KDM6A, KEAP1, KHNYN, KIAA1549L, KIAA1755, KIF13B, KIF14, KIF15, KIF16B, KIF18A, KIF20A, KIF20B, KIF21A, KIF24, KIF2C, KIF3A, KIF5A, KIF5C, KIF6, KITLG, KLF6, KLHDC10, KLHL15, KLHL18, KLHL23, KLHL29, KLHL3, KLHL35, KLHL5, KLHL6, KLK13, KMT5A, KNL1, KNTC1, KPNA3, KPNA6, KREMEN2, KRT27, KRT28, KRT5, KSR1, KTN1, L3MBTL1, LAMA2, LAMB1, LAMB2, LAMC3, LAMTOR1, LANCL2, LAPTM4A, LARGE1, LARP7, LARS1, LCP1, LCT, LEPR, LEPROT, LGALS1, LGALS3, LGALS3BP, LGALS4, LGMN, LGR6, LGSN, LHFPL2, LHFPL3, LHX8, LIFR, LIMCH1, LIMS2, LIPA, LIPG, LMBR1L, LMNA, LMO1, LMO4, LMOD1, LMX1B, LNPEP, LNPK, LOX, LOXL1, LPAR1, LPIN1, LPP, LRATD2, LRCH2, LRP1, LRP2, LRP3, LRP5, LRPPRC, LRR1, LRRC32, LRRC36, LRRC41, LRRC43, LRRC45, LRRC49, LRRC72, LRRCC1, LRRD1, LRRK1, LSM14B, LTBP1, LTBP2, LTBP3, LTBP4, LTO1, LUZP1, LY96, LYST, LZTFL1, LZTS1, M1AP, MACC1, MACO1, MAD1L1, MAD2L2, MAEL, MAF, MAF1, MAFG, MAGI1, MAGI3, MAJIN, MALRD1, MAML2, MAN1A1, MAN1A2, MANSC1, MAP1B, MAP3K13, MAP3K15, MAP3K21, MAP3K6, MAP4K4, MAP7D2, MAPK1, MAPK8IP2, MAPKAP1, MAST2, MAST4, MASTL, MATCAP2, MBTPS2, MCAM, MCC, MCF2, MCF2L, MCF2L2, MCM10, MCM4, MCM8, MCM9, MCMDC2, MCOLN1, MCRIP2, MCTP2, MDGA1, MED1, MED12, MED9, MEDAG, MEF2C, MEF2D, MEGF10, MEIKIN, MEIOB, MEIOC, MEIOSIN, MEIS1, MEN1, METTL25, MFAP1, MFN1, MGAT4A, MGAT5, MGLL, MGME1, MGMT, MGP, MGST3, MICAL2, MIMS2, MIS18A, MIS18BP1, MISO1, MISP3, MIX23, MKLN1, MKX, MLF1, MLH3, MLPH, MMAA, MME, MMP15, MMP2, MMP24, MMRN1, MNS1, MOB1A, MOCOS, MORC3, MOV10L1, MPP1, MPST, MPZL3, MRC1, MRGPRF, MROH8, MRPL10, MRPL3, MRPS15, MSANTD2, MSH3, MSH4, MSH6, MSL1, MSLN, MSRB3, MST1R, MSTN, MTFP1, MTFR1L, MTHFD1, MTMR6, MUS81, MXD1, MXRA7, MXRA8, MYBL2, MYBPC2, MYBPC3, MYBPH, MYCBP2, MYEF2, MYH11, MYH13, MYH3, MYH4, MYH7B, MYH9, MYL12A, MYL6, MYL9, MYLK, MYO10, MYO15A, MYO18B, MYO1E, MYO1H, MYO3B, MYO5A, MYO5B, MYO5C, MYO7B, MYO9A, MYOF, MYOM3, N4BP2, NAA16, NACC2, NALCN, NALF2, NATD1, NAV2, NAXD, NBEAL2, NBL1, NCALD, NCAPG, NCAPG2, NCAPH, NCKAP1L, NCKAP5, NCOA5, NDC1, NDC80, NDRG1, NDUFS1, NEB, NECAB1, NECTIN1, NECTIN4, NEDD9, NEIL2, NEK6, NETO2, NEURL1B, NEUROD2, NEXN, NFATC2, NFIX, NFKB1, NFKBIL1, NFKBIZ, NFXL1, NGDN, NGFR, NGLY1, NIBAN2, NID1, NID2, NIN, NIPAL1, NIPAL3, NIPBL, NIPSNAP2, NLGN3, NLRP14, NME5, NOP10, NOP53, NOTCH3, NOXA1, NPAS2, NPM2, NPPC, NPRL2, NPTN, NR1D1, NR1H3, NR2E3, NR4A3, NR6A1, NRAP, NRDC, NRG4, NRXN2, NSD2, NSF, NSG2, NSUN3, NSUN7, NTM, NTNG1, NTRK1, NTRK2, NUDT12, NUP188, NUP210, NUP43, NUP85, NUTM1, NWD2, NXN, NXT2, NYAP1, ODAD1, ODAD3, OGN, OGT, OLFML3, OMD, ONECUT1, OPRD1, ORC2, ORMDL3, OS9, OSBPL10, OSBPL2, OSBPL3, OSBPL5, OSBPL9, OSR1, OTOF, OTOG, OTX1, OXTR, P2RX1, P3H2, P4HA2, PABPC1L, PACRGL, PADI6, PAFAH2, PAK1, PALB2, PALM2AKAP2, PAM, PANX2, PAPLN, PAPOLG, PAPPA, PAPSS1, PAQR3, PAQR5, PARM1, PARVA, PAX3, PBK, PBX3, PCBP3, PCCB, PCDH10, PCDH17, PCED1A, PCGF3, PCK1, PCMTD1, PCNX2, PCSK2, PDCD6, PDE1B, PDE3A, PDE3B, PDE5A, PDE6D, PDGFC, PDGFRB, PDGFRL, PDIA4, PDIK1L, PDK2, PDZD2, PDZD8, PDZRN4, PELI1, PELI2, PEPD, PER1, PER3, PET100, PEX11B, PEX19, PEX5, PFDN6, PFN1, PGGHG, PGLYRP1, PGM1, PGM2L1, PGP, PHACTR3, PHACTR4, PHB1, PHF24, PHF7, PHIP, PHLDB2, PHLDB3, PHLPP2, PHPT1, PHTF2, PI15, PI4K2A, PIGX, PIH1D2, PIK3AP1, PIK3C2A, PIK3C2B, PIK3CB, PIK3CD, PIK3R1, PIK3R3, PIP4K2A, PIP4P1, PIWIL1, PIWIL2, PJVK, PKHD1L1, PKMYT1, PKP3, PLA2G12B, PLA2G4C, PLA2G4E, PLAGL2, PLAT, PLAU, PLB1, PLBD1, PLCB4, PLCD1, PLCD4, PLCL1, PLCXD2, PLD2, PLEC, PLEK2, PLEKHA6, PLEKHA8, PLEKHG1, PLK2, PLOD1, PLTP, PLXNA1, PLXNA3, PLXNB2, PM20D1, PMCH, PMEPA1, PMFBP1, PML, PMP22, PNMA1, POC1A, POLA2, POLD2, POLE, POLH, POLM, POLN, POLR2B, POLRMT, POMP, POU2F2, PPA1, PPEF1, PPFIA1, PPFIBP2, PPIC, PPIL4, PPIP5K1, PPL, PPM1E, PPM1F, PPM1H, PPME1, PPP1CA, PPP1R12A, PPP1R12B, PPP1R16A, PPP1R26, PPP1R37, PPP1R3B, PPP1R3C, PPP1R3F, PPP1R3G, PPP1R42, PPP1R8, PPP3CB, PPP3CC, PPP4R3A, PPP4R4, PPP6R2, PPTC7, PRAME, PRDM14, PREX1, PREX2, PRIM1, PRIMPOL, PRKAB1, PRKAR1B, PROKR2, PROM1, PROP1, PROSER2, PRPH, PRR14, PRR15, PRR19, PRSS23, PRUNE2, PRXL2A, PSMB5, PSMD1, PSMD2, PSMD3, PSME2, PSMG1, PSTPIP1, PTGER1, PTGES, PTGES3, PTGIS, PTH2, PTK2B, PTPA, PTPN1, PTPN4, PTPRB, PTPRD, PTPRN, PWWP3B, PYGL, QRSL1, R3HDM4, RAB31, RAB3A, RAB3B, RAB43, RACGAP1, RAD21L1, RAD23B, RAD54L, RAD9B, RADIL, RAI2, RALB, RALBP1, RALGAPA2, RALGAPB, RANBP17, RAP1GAP2, RARB, RASA1, RASAL2, RASD2, RASGEF1C, RASGRF1, RASSF2, RASSF8, RAVER2, RBBP4, RBBP8, RBM25, RBM44, RBMS3, RBP1, RBP4, RBPJL, RBPMS2, RCC1, RCC1L, RCCD1, RCN2, RCOR2, REC8, RECQL4, REEP2, REEP4, REEP5, REM1, REPS1, RET, REV1, REXO5, RFX6, RGMA, RGS22, RHBDL1, RHCG, RHOBTB1, RHOBTB2, RHOJ, RIDA, RIMBP2, RIMS2, RIMS4, RIN2, RIOK1, RIOK3, RIPK2, RND2, RNF112, RNF13, RNF144A, RNF150, RNF152, RNF157, RNF212, RNF214, RNPEPL1, RNPS1, ROBO3, ROR1, RPA2, RPAP3, RPGRIP1, RPL19, RPL23, RPL26, RPL27, RPL32, RPL35, RPL37, RPL39, RPL8, RPS11, RPS13, RPS14, RPS15A, RPS16, RPS23, RPS28, RPS3, RPS5, RPS6, RRAGB, RSPO1, RSU1, RTN1, RTN4IP1, RTN4RL1, RUNX1, RUNX3, RUSC2, RUSF1, RYR1, RYR3, S100A1, S100A14, S100A16, S100P, S100PBP, S1PR3, SACK1G, SALL4, SAMD4A, SAMD4B, SASH1, SASS6, SAXO1, SBF2, SCAMP3, SCAPER, SCARB2, SCARF1, SCG2, SCMH1, SCN4A, SCN4B, SCN7A, SCN8A, SCRN1, SCYL3, SDC2, SDCBP, SDSL, SELP, SEMA3C, SEMA4D, SEMA5A, SEMA5B, SENP1, SENP2, SENP6, SERAC1, SERINC2, SERPINB5, SERPING1, SESN1, SETBP1, SETD1A, SETD6, SETDB1, SETDB2, SF3B2, SGCE, SGIP1, SGK2, SGK3, SGMS2, SGPP1, SGSM2, SGSM3, SH2D5, SH3BP4, SH3BP5, SH3D19, SH3TC1, SHANK2, SHC3, SHCBP1L, SHMT2, SHOC1, SHOX2, SIDT1, SKIC3, SKIC8, SKIL, SKOR1, SLA2, SLC10A4, SLC11A1, SLC15A1, SLC16A10, SLC16A5, SLC16A6, SLC22A3, SLC24A3, SLC25A31, SLC25A33, SLC25A6, SLC26A11, SLC26A6, SLC26A9, SLC28A3, SLC29A1, SLC2A2, SLC2A5, SLC30A10, SLC32A1, SLC34A1, SLC34A2, SLC36A2, SLC37A2, SLC38A8, SLC39A12, SLC3A2, SLC40A1, SLC41A2, SLC45A1, SLC49A3, SLC4A10, SLC4A4, SLC4A7, SLC4A8, SLC4A9, SLC5A1, SLC5A10, SLC5A9, SLC6A13, SLC6A19, SLC6A20, SLC6A6, SLC7A2, SLC7A3, SLC7A8, SLC9A2, SLC9A4, SLC9A7, SLC9C2, SLCO2B1, SLCO3A1, SLF2, SLIT3, SLK, SLMAP, SMAP2, SMARCA2, SMARCD1, SMC1B, SMC3, SMC6, SMCHD1, SMG1, SMPD1, SMPDL3A, SMTNL2, SMURF1, SMYD4, SNAP91, SNAPC3, SND1, SNED1, SNRPE, SNX11, SNX16, SNX24, SNX27, SNX4, SOAT1, SORBS1, SORBS2, SORD, SOSTDC1, SOX13, SOX5, SOX6, SP5, SPAG5, SPARC, SPARCL1, SPAST, SPATA17, SPATA6, SPCS3, SPDYA, SPEN, SPINDOC, SPINT1, SPO11, SPOCK1, SPOCK3, SPON2, SPSB1, SPTBN1, SPTBN2, SPTBN4, SQSTM1, SRC, SRGN, SRR, SRSF12, SRSF9, SSBP2, SSBP4, SSC4D, SSH1, SSR2, SSR3, ST3GAL4, ST8SIA3, STAB1, STAMBP, STAR, STAT1, STAT3, STAT6, STC2, STEAP3, STEAP4, STEEP1, STIL, STK31, STK4, STMN1, STOM, STOML1, STOML3, STOX1, STPG4, STRA8, STRADA, STRN3, STT3A, STXBP1, STXBP2, STXBP5, STYX, SUGCT, SULF2, SULT4A1, SUN5, SUPT16H, SUV39H1, SUV39H2, SUZ12, SV2A, SVOP, SVOPL, SWT1, SYCE3, SYCP1, SYCP2, SYCP2L, SYCP3, SYMPK, SYN1, SYN3, SYNC, SYNDIG1, SYNGR4, SYNJ1, SYNM, SYNPO2L, SYT7, SYT8, SYTL2, SYTL3, TACC1, TAF1A, TAF4B, TAF5, TAFA4, TAGLN, TAGLN2, TAL1, TAPT1, TARS3, TASOR, TBC1D30, TBC1D31, TBC1D8, TBCCD1, TBX20, TBX4, TBX5, TBXT, TCEA1, TCF19, TCF23, TCFL5, TCN2, TCTN1, TDP1, TDP2, TDRD1, TDRD6, TDRD7, TDRD9, TEAD3, TEAD4, TEDDM1, TENT5D, TERB1, TERB2, TERF1, TESC, TESMIN, TET2, TEX12, TEX15, TEX264, TFAP2E, TFAP4, TFE3, TFIP11, TGFB1I1, TGFB2, TGFB3, TGFBR2, TGM2, THAP2, THBS2, THRA, THRB, THRSP, THSD4, THSD7B, TIAM2, TIMM22, TIMP2, TIMP3, TIMP4, TINAGL1, TLE4, TLE5, TLK2, TLN1, TLN2, TLX2, TM4SF1, TMC5, TMC8, TMEFF1, TMEM100, TMEM116, TMEM125, TMEM132E, TMEM145, TMEM154, TMEM163, TMEM183A, TMEM200A, TMEM209, TMEM215, TMEM236, TMEM239, TMEM248, TMEM266, TMEM38B, TMEM41B, TMEM50A, TMEM59L, TMEM94, TMPRSS2, TMPRSS9, TMT1A, TNFRSF11B, TNNC1, TNNT1, TNS2, TNS3, TOB2, TOMM34, TOP2A, TPCN1, TPCN2, TPM1, TPM2, TPP1, TPP2, TPPP3, TPST1, TRA2A, TRAF3IP2, TRAF5, TRAF7, TRIM35, TRIM6, TRIM62, TRIM63, TRIM66, TRIM67, TRIP10, TRIP13, TRPM3, TRPM4, TRPT1, TSC1, TSN, TSNAXIP1, TSPAN1, TSPAN13, TSPAN18, TSPAN8, TSPO, TSPOAP1, TSPYL2, TSSC4, TST, TSTD2, TTBK1, TTLL4, TTLL6, TUB, TUBA4A, TUBB3, TULP4, TUT4, TXLNB, TXNDC5, UBA1, UBA5, UBB, UBE2C, UBE2K, UBE2R2, UBE2T, UBE2V2, UBN1, UBOX5, UBQLN4, UBR7, UCK1, UFC1, UFL1, UGT8, UHRF1, UIMC1, UNC119B, UNC13C, UNC79, UPB1, UQCC3, UQCRC1, URI1, USH2A, USP11, USP2, USP30, USP31, USP34, USP37, USP49, UTRN, VAMP3, VAMP8, VAT1, VAV3, VCL, VEGFC, VLDLR, VPS29, VPS35L, VRTN, VSIR, VWA3B, VWA5A, VWCE, VWF, WARS1, WASF1, WASHC3, WASL, WBP2NL, WBP4, WDR1, WDR19, WDR44, WDR47, WDR48, WDR62, WEE1, WEE2, WFDC5, WFIKKN2, WIPF1, WNK1, WNK2, WNK3, WNT3, WNT9B, WRAP53, WRNIP1, WSCD1, WWC1, WWOX, WWP1, WWTR1, XDH, XK, XKR8, XPO1, XPO5, XPR1, XRCC2, YAF2, YJU2B, YPEL3, YTHDC2, ZBBX, ZBTB16, ZBTB20, ZBTB21, ZBTB43, ZBTB47, ZC3H14, ZC3H8, ZC3HC1, ZCCHC7, ZCWPW1, ZCWPW2, ZDHHC9, ZEB2, ZFAND2B, ZFAT, ZFHX2, ZFP36L2, ZFP82, ZFYVE16, ZFYVE26, ZFYVE9, ZIC5, ZKSCAN2, ZMYM1, ZMYM4, ZMYND15, ZNF185, ZNF200, ZNF212, ZNF236, ZNF280B, ZNF280C, ZNF281, ZNF304, ZNF318, ZNF383, ZNF407, ZNF423, ZNF451, ZNF470, ZNF473, ZNF518A, ZNF536, ZNF541, ZNF583, ZNF598, ZNF644, ZNF668, ZNF697, ZNF704, ZNF711, ZNF713, ZNF740, ZNF76, ZNF771, ZNF800, ZP2, ZP4, ZSCAN10, ZSCAN21, ZSWIM5, ZWILCH, ZYG11A
